Paper: PMC8161593
Source: Rummagene, which extracts columns of genes from supplementary tables. Genes are given as human symbols even where the study used another organism, and not in the table's order.

Column: 12886_2021_Article_1994.nxml--Genes
Caption: concomitant esotropia muscle samples according to the TRIZOL instructions. Specific primers were synthesized for **1**  Primer sequencesMYOGMYF5CXCR4PAX7PITX1ITGA7MYOD1SIX4VCAM1SIX1
Genes (10): ITGA7 SIX1 SIX4 PAX7 PITX1 VCAM1 CXCR4 MYF5 MYOD1 MYOG

Column: 12886_2021_1994_MOESM2_ESM.xlsx-SAMresult-Gene_Symbol
Caption: Additional file 2
Genes (1776): ECPAS TMEM43 RILPL1 ETFDH ADAMTS8 ATP1A2 CDH19 HINT3 SPOCK3 MYH11 GPM6A HPGDS MAP3K7CL CDC42EP5 ITGAM SPOPL PITX1 N4BP2L2 COX7A1 OSBP LGR5 SFN GDPD3 FRZB DNTTIP1 HCCS IDH3G DDX17 DCAF6 IMPA2 HSP90AB1 MAL2 MDM2 ANAPC16 MMP16 ANKH PFN2 TNNC1 ENAH CEP85 LMO3 MPC2 TMX4 NAP1L1 ABTB3 IFITM10 HEYL B3GALNT1 DUOX1 NPTX2 TWIST1 APOBEC2 NUDT6 NDUFS3 IGSF22 SLAIN2 RGS1 PYGM BZW2 LHCGR DDO SH2D4A RPRD1A MMP27 TRIM55 SOX6 ARFGEF3 CCDC80 DPT CLIP1 BOLA3 DMPK STAU2 GSPT1 PHYH PREPL RNF175 GRHL1 PLEKHH2 H4C8 SMIM30 ARPP21 HSF2 RNF144B PPP3CB CEP131 JUNB TSC22D1 PLA1A TNKS2 AKAP1 CADM3 SLC16A10 MRS2 MAPK1 MMADHC FKBP5 MEIOC NDUFA8 MRO CUL3 CRABP1 SSX2IP NTRK2 LYPLAL1 BCL11A STRADB ABCA13 CAMK2D MYH8 CYP27C1 AJUBA RAN ADGRD1 RGS2 ZNF385D FRMPD4 CPAMD8 SLC35E1 PDGFD JPH1 LRRC2 CYB561 ARG2 KLHL21 FXR1 MSI2 MAPK12 COL5A1 SCO1 NAPA SLMAP APCDD1 UHMK1 KCNN2 RBM5 INO80C PVALB HSPA2 MYOT COL1A2 CDKN1A CNTN1 SOCS3 RRAGD COL6A2 RIPOR3 ZNF385B BTBD3 ANK3 TPM1 SIX4 SLC6A14 TRMT6 KIF1C CD59 TPM3 DDX60L PDZRN4 SNRNP25 TPD52L1 SLC7A6 MSX1 CTSH ATXN1 CA12 TSPAN3 PRDX2 TST FITM1 ITGA7 POGZ TNFSF15 LIAS DUSP1 TNFAIP6 WNT5A SLITRK4 FNBP1 CEP95 GUCA1A ENO3 RCBTB1 MAP1LC3C TENT5A COXFA4 THBS3 VPS37A NIPSNAP3B CCAR1 VGLL3 LMCD1 ECH1 NGRN COX6B1 ENTREP1 RPS4Y1 PRSS12 SLC29A2 CPEB4 ISM1 STK32A SLC25A12 CLGN MYH3 PKIG DACH1 LNPEP IDH3A PTGR3 NLGN1 MYL1 MRPL50 GPC6 XIRP2 DNASE1L1 POLR1F CCDC28B XPR1 PRSS35 RGS10 TPBG DNAJC12 PLD1 GPRC5B CCT6A RFX2 SOD3 SMARCD3 TMEFF2 DET1 PRADC1 NDUFA6 OGDH SLC25A16 HSPA9 UCP2 PLA2G4C PPIC TUBA4A TRIO VGLL2 NKAIN2 ADSS1 ITGB1BP2 ARK2N UBE3B ENDOD1 UTY ESM1 UQCR11 MRPS18B NME7 AMN1 ELOVL6 MPC1 PHPT1 P2RY2 UCP3 GAMT ACHE ABL1 IGF2BP3 SEMA4D ASPH DCHS1 STON2 AUH CEACAM7 ALPK3 TLN1 MMP3 DCUN1D1 ADH1C NDUFAB1 CA5B ABI3BP RXYLT1 KALRN ADSL PDE3B FLNC OXR1 GATD3 PCCB ZNF750 STEAP3 TCIM FZD5 SYNE1 HSD17B8 E2F8 WSB2 MRPL41 H2AZ2 MYL10 SGCA KCNK3 KLHDC10 RNF213 PTPN11 RAB3IP GADD45A SLIT2 COL24A1 PLPP7 KIAA1671 CCND2 ZNF91 LRRN4CL TUFM ANO5 RNF123 PDHA1 CARMIL1 HRC BCAT1 RNF41 CYP39A1 FABP7 TMT1B NDUFA10 ATP5F1D ANKRD1 USP9Y TNPO1 ANPEP PTP4A3 LRRC3B CX3CR1 SNRNP27 MLIP PPP1R3F ENAM KCNA2 ARIH2 PRKCQ RBM18 SUSD4 NUMBL LYVE1 CLTCL1 MED14 TMEM221 PROX1 CCDC181 GTF3C6 AIMP2 CHRNB1 BDKRB2 EHD4 NXPE3 TMEM107 MAP7D1 KIF1B AKR1B1 SLC6A13 PDE8B MYOZ3 ASB1 USO1 MEGF10 INSM1 CYB5R1 SLC22A5 UQCRFS1 FAF1 AKAP6 TMEM120A RGL1 CD55 MYL11 ZFPM2 EXT1 CCN1 MB ATP2A1 FYN PPP1R3A DCAF5 THY1 TRAPPC10 APOD UBR3 UNC45B SMYD1 SERPINH1 ME2 IMMT MYH7 KCNQ5 RCHY1 NT5DC1 TBX1 HLA-DRB4 FBXO32 HAX1 NEURL2 TRIM29 MYOZ2 OBSL1 ZNF521 FUNDC2 TFAP2B GNL1 SDHA C11orf71 CHD9 HOMER1 XDH LACTB2 PPP1R16A PKNOX2 FGFR3 NEB PIP5K1B ENDOG PTPN9 TOMM22 FRMD3 GSTZ1 PXYLP1 GRSF1 ZNF578 PIGR MASP1 CYP2J2 SPARC PROM2 PPM1B SYNPO2L DDR2 TCEA3 PLA2G7 DLD ATP5MC3 DDAH1 AGL AGPAT5 ATP5F1B FAM162A ZDHHC2 ADO SPINT2 DLAT CILP CD209 STAM SLC6A16 MAD2L1 FBXW7 TMEM38A WNK1 GHITM AK1 SIGLEC15 GLCCI1 PPP4R4 CYLD LSM4 SMIM14 DES FOXP1 CD47 NTN1 CCL13 CUL5 PARVB BIN1 SLN MT-ND6 ZC3H7B MRPS15 ASB8 CEACAM6 CITED2 ZNF503 PPP1R1A PSG5 FAR2 ACTR3B PPIL1 ENPP4 MYPN ADAM23 DSP RAB21 DNAJA2 TIGD1 FBXO40 RAMP1 ARHGEF7 MUC1 SCARB1 HAS2 CLDN11 SRPX NDUFAF1 CDIN1 SLC6A1 HSPB8 GPR27 USF3 MYF5 OPA1 GOT2 PTGDS TPM2 CDCA7L EXOSC5 NRXN2 MYOG CCN4 QNG1 RUFY3 HSDL2 TMCC1 HSPB2 NDUFAF5 SCN4A PTPRO ALKBH5 SRR FCRL2 SOCS1 STS INAVA PTGR2 PPM1E ACAD8 HDDC2 SGCB EPC1 MYBPC2 GRIA3 TRIM54 NFIA THBS2 TMTC1 FABP3 KDM5D CHGB PDLIM3 ATOH8 MATN4 DHPS BPNT2 PHLDA1 MSRB1 PLPP3 TMEM170B MEDAG UBAC1 MRPL4 EGFL6 POPDC2 UBE2W MITF AGAP9 TSTD1 SCARB2 ADAMTS2 PRDX3 RNF115 BNC2 IGSF3 SCARA3 GAPDH NDUFB3 SUN1 LPGAT1 CSE1L TRIAP1 C11orf58 RETREG1 CCDC47 NLGN4X COX14 NFE2L1 SMTNL2 NAA15 NPR3 DLK1 KCMF1 LRRC20 CAV3 GPC5 CFAP65 FBLN7 NAMPT CIPC SCD5 RFC5 EGF ACSL1 MYH4 FREM2 TFCP2 COX7B MYL5 PANK1 EIF1AY PNMA8A CASZ1 POPDC1 SCN2A RPL31 MFAP2 MRPS28 PAX6 PDHB B3GALT2 GDNF ERBB3 KRT4 KY RAB2A CKM LAGE3 LILRB5 CEACAM5 CDK5R1 PLTP GLRX3 CR1 BLTP3B PLAAT3 MCRIP2 RORC KRT222 TRIM4 GRK5 KLHL41 CKB SNTB1 TAC1 VDAC1 RASD1 UROS GMPR KCNMA1 HDAC4 NDUFB5 ARHGAP26 SAMD11 HNRNPDL PDE4B ITGB1 TIGAR RNF141 NDUFB9 LRP4 PDLIM7 CA2 TCAIM KLHL40 MRPL43 C22orf39 KGD4 PTX3 DNAJB4 TXNL1 GPR180 CCDC152 CUL4A PCLAF PAX7 ATP5MG FEM1A COLEC12 HTATIP2 NES USP2 CYC1 FBXW12 PRR32 EIF3J CREB3L1 ATF3 C1QC ZEB2 MLYCD PEX13 DNAJB9 FAM114A1 GBE1 AREG MKRN1 ATP5PB PTH2R HSF1 PPP1CB CD36 EHBP1L1 CLCN4 FBXO30 PFKM ITLN1 SPTB PALMD FHL3 MRPL15 SYNPO SLC6A6 LDHB CHI3L1 DUSP26 NXPH2 FILIP1 HIGD1A SLC16A6 MIMS1 DCXR PRKAG3 FKBP3 NOS1 SHISA6 ENSA SUCLG1 TLNRD1 ECHS1 TMOD3 COX20 SH3GLB1 METRNL MRC2 FBN2 ARHGAP36 CASQ2 CFL2 PGM1 MEF2C FZD10 ABCC9 PPP1R14C PPTC7 PLCH1 SCN7A RIGI DRC8 EPPK1 IGFN1 SMPX SHB YWHAG CDK13 PEX7 UQCR10 TMEM108 COPS4 SHTN1 GREB1L PDGFRL P2RY14 ST6GALNAC5 CLYBL HJV UBE3A SORBS1 TSFM SLCO5A1 UBE2T AFG3L2 CPQ AFAP1L1 IPO7 DYSF TMEM38B LDB3 HOXC4 ZIC1 HIBADH LRPAP1 ARHGAP28 C10orf71 NAV3 STN1 CCSER2 ZRANB1 PRRT2 DDX3Y ADAMTSL4 TTLL5 C6orf132 TIMM17A CAP2 NDUFA5 HSPB3 SLC24A2 IL32 CORO6 LRTM1 NDUFA7 KCNB1 COL12A1 ZNF385C EIF3F DNM1 WDFY2 EPHB1 FAM3B LIMCH1 PGP ACTA1 CCN5 KCNQ4 SACS GALNT16 ERBB4 ELF3 HDIP1 SPTBN1 NQO1 WNT2B GFPT2 KLHL18 MAPT STMN3 SETD3 TACC2 CD44 CA3 H2BC21 TRAPPC13 BMP2 MZT2B STK38 CYP1A2 PHKA1 RCSD1 ABCG1 CPNE8 ARHGEF12 CHCHD10 KLHL13 OSBPL6 ADGRB3 GLMP NDUFA9 KPNA4 CRYAB PCDH9 GALNT7 KANSL1L RYR1 MGARP ZNF469 COL11A2 RPS6KA5 NSF PIGW BEST3 LMO4 NUDT12 MYOC CMAS HDAC9 ADRB1 COPS8 VMO1 GPC4 NCAM1 DTNA FMO3 SCN3B MAD1L1 E2F7 ADAMTSL1 EBF1 CFAP95 KRT19 HLA-DQA1 CD163 FMOD RAPSN EXPH5 MPI MRPL58 GTF2IRD2 BEX1 PRDM6 SH3BGR SUCLG2 POPDC3 PTGER2 ECI1 NID1 NR4A3 ICE2 SOS1 RBMS3 OMD TMEM182 ROGDI AGMAT JUN ABRA COX5A OSR2 MRLN XIRP1 TNNI2 RBP4 MEF2A LRRN1 CPD CPXM2 TOGARAM2 HAT1 ZNF595 PLN KCNJ3 GCLM UQCRC1 UPK1B LRFN5 MOSPD1 SORT1 MTCL2 FN1 TADA2B CECR2 DAPK2 CDNF SDHB NDUFAF4 FH CDK16 TTC33 ECSIT LCN2 CLEC2B FAM78B TNNT2 NDUFA3 KLHL6 SFMBT1 CHAC2 FRMD7 TPI1 GLIS2 ARPP19 GREM1 SMPDL3A IL1RN PM20D2 NREP RSL1D1 H1-2 ITGBL1 PGAM2 FAH STK39 NTAQ1 DKK2 TLR5 DMD TRIM45 HOXD10 LMO7 CLPX BCAP29 CARNS1 PDE4D SUSD5 CXCL2 SLC6A8 SLPI BAG2 BMP5 RYR3 MTCH2 SLC35D2 NDUFV3 DMAC2L PGK1 GOLM2 HNRNPM KANSL1 NR2F1 CDC42 C15orf61 ALKAL2 GPD2 FSTL1 LIN7B BHLHE22 VBP1 COL3A1 GADD45G DST UGP2 OBSCN MIB2 TNNT1 C5orf15 BLCAP DNM3 ATP5MJ FAM107B DENND5B DNAJB6 DRD5 TMOD1 MFAP5 RIMS2 GPR137B TRMT1L RBM6 VCAM1 DPP6 ZNF106 LGR6 TWIST2 STAC PSMG4 FAT4 ACTG2 HAPLN1 ETFA NKAIN3 CCDC32 MTX2 LTAP1 NEDD4L MYBPC1 HADHA RALYL NNT COX15 LPL ERC2 PELO CKMT2 LRRC39 GOT1L1 MYOD1 MRPS7 ARPC5L ATPAF1 MYL2 SEMA3C DAB2 GYG1 VPS13A SEMA6D HIF1AN TBC1D8 COL14A1 DOK5 CAVIN2 ATP1B1 PTPN20 RPL3L MICOS13 MAP3K20 PTHLH CFLAR APEH PET117 SLC9A7 TAFA5 COQ10A RPP25L SHD TMEM64 CPXM1 XK DEPDC7 BCCIP ITPRIPL2 CREB5 HPGD CISD1 SDHC SGCD POU4F2 MYH1 MRPL37 APCDD1L PLA2G2A ALDOA SIK1 ATP6V1D PLAC9 BRWD1 CASTOR2 MYC SAR1B HSPB1 MDH1 RRP15 RIMKLB MDH2 MYH15 VDAC2 PTPN13 PPP1R3C VASN FHL1 GREB1 HACD1 ASXL2 FUS PHF20 ACADSB MYL6B SLC41A2 FHL2 SH3GL3 IPO5 TNNI1 BTC FRRS1L RAB40B SATB1 TXLNB LAMP2 COX6A2 TIMM50 ACOT8 ACTN2 ADGRV1 TCF7 PITX2 NNAT PRKAA2 SCT ITGA8 EDN1 IDH2 EIF5A OLFML3 FRMD4A NEFM COL4A3 LAMA2 PTCHD1 DUOXA1 TBC1D1 UQCRC2 SEMA3D LRRN3 TCEAL1 ALAS1 F13A1 IGSF10 CYCS BTBD1 VWA8 SLC35B1 LONRF1 GAS7 CLSTN2 TMEM134 NEXN ADCY1 CHRM3 APOO SLC14A1 MYO18B STARD7 TNIK MRPS25 FDFT1 SLC25A3 NKAPD1 GAP43 RBFOX1 MXRA5 ALDH1A1 OGN HS6ST2 OPLAH COA1 ATP5MC1 NDRG2 MYL4 CNTN3 NDUFB2 KCNJ2 SRL MYOZ1 PKIA SPOCK1 COQ4 UBE2G1 SLC19A2 NOP16 TP63 QKI CRLS1 ZC3H12C NAA50 GPI PLCD4 HBS1L CDC42EP3 PANX1 TBC1D8B MYLK3 MTLN MMP2 CD24 KPNA3 RABEP1 ZNF711 LIG4 PLCL1 SGCG SUCLA2 CLU GKAP1 SSX1 GCNT3 KANK4 LGI1 TRDN ANK1 MTHFD2L HPRT1 RHOQ FOS RASEF RNASE1 ASTN1 TENM2 COX8A AEBP1 SLC8A3 HADHB NHLH2 S100A14 MYH2 RECK RNF146 KLHL24 FMO2 CDC5L TACSTD2 PSME3 VEZT ZNF556 MLLT11 ATL2 TRIM72 SLC24A3 NDUFS7 LMOD3 SLC25A11 ESF1 UBE2V2 ETF1 PSD3 PWWP3B CLMP DEPTOR CHCHD3 MTURN MSRB2 GPR88 GYS1 IGF2BP2 KPNA1 ATP2A2 TNNC2 ITGA11 TFPI IL31RA HEY1 ACP6 GALNT5 CHD7 STRBP CALML6 PRUNE2 DNASE1L3 MYO6 NDUFC1 C5orf24 OSBPL3 MYOM1 ZNF652 DMRT2 CD69 NIPSNAP2 MACROD1 PCIF1 SGK1 MLF2 ZFP3 CUTC PTP4A1 PLAA NDUFV2 TECRL CD248 TMEM143 RBM20 RYR2 GALR1 UTP11 PPP6C MYH13 ESRRG RPS6KA6 C17orf75 IGDCC4 CTSC COQ3 RBBP4 PBXIP1 HSPB6 IL20RB BNIP3 BRAF NMRK2 RRM2B ZNF519 OSR1 NATD1 CHN1 CASQ1 LOX RTN4IP1 COL13A1 TTN ACO2 PAPSS2 NLN ANP32A FGF18 SRGAP2 COQ8A MARCO PITPNC1 PDE4DIP NDUFB1 KREMEN1 SMYD2 PRR16 REPS2 NBDY RMND5A SUB1 CAPN3 PLCE1 ASB5 GTF2F2 SRPK3 AGBL1 USP38 TGFB2 BEX2 GPSM2 DGKB TULP4 TMEM100 TMEM178B PLRG1 PAK3 TTC7B SCARA5 PTGIS FNDC5 HHIP MTR ACADL AGPAT3 PCOLCE2 KBTBD12 MT1X FAM149A GPRC5C AQP3 NPAT ADCY2 HSPB7 FAM216A TUBB2B PSPC1 ADGRG2 ENPP2 ALCAM TBX15 IL21R OAF TMEM132C ACBD5 AASDHPPT NIPAL2 FOXL2 SULF1 CDH10 AMPD3 PDK4 NEFL DCLK1 HADH AMOT EEF1A2 PATJ AQP4 CSMD3 SDK1 ADI1 NOG JPH2 MRPL40 CYRIB NMT2 COX5B MKNK1 ATP5F1C EGR3 AKAP12 PRL CPSF2 KLHL31 PCF11 MACROH2A1 OCIAD1 KCNK1 USP13 WIF1 DARS1 CAND2 JPT1 UMAD1 AMZ2 ETFB RANBP9 LPIN1 KRT13 ALMS1 H2AC15 CLIC5 PPIF PRRG4 GTPBP4 CACNA1S MYLK4 PCNT ADPRHL1 KCNN3 HK1 ALPK2 GK5 ATP8B4 TIMP2 MYH6 KCNK6 ARHGAP24 S100A1 GPD1L TENM1 SMS MYH7B CEP164 PTGES FSD1L FCER1A NAA30 OTULINL TRPT1 EAF2 EMP3 NELL2 SCN1B DYNC1I1 PTGES3L GATB LMOD2 PADI2 ACADM AKR1B10 OTUD7B VTI1A ADAMTSL3 RTN2 ERICH5 CAMSAP1 EMILIN2 CDH13 FAM13C GDE1 LIPE PCOLCE PPM1L SEC14L5 GGCX LHX9 CPEB3 FYCO1 SHANK2 VDAC3 SLC7A11 MRPS10 SLC38A1 RCN3 RUNX2 WNT5B LONRF2 GCFC2 NDNF BCOR PPP2R3A SYNPO2 ALDH4A1 PRKAB2 SH3BP4 HES6 COL6A6 ENPP5 SIX1 CST3 RASGRP2 APC SLC2A5 STATH CACNB1 MYOM3 MIPEP MYBPH ABCB7 CSTF3 ATP5F1A KLC1 SCCPDH CSRP3 NDUFB11 ACTC1 ARHGEF10 BCL11B PMAIP1 SYNGR2 HHATL MRPS30 YBX3 TMEM70 CEP85L GFM1 PKM TXNRD1 SLC41A1 GSTM5 GABRP MIOS C1orf105 FGF12 IP6K3 NAA25 SMURF2 HAGH PRKAR1A COQ5 PGR PRMT5 AMFR POMP DPP4 PCBD2 ZNF146 CACNA2D1 CXCR4 SLC25A4 RNF183 EPDR1 NDUFB10 PDCD2L RBM24 LRRC8B TEAD4 GOT1 SLF2 TTC32 RMDN2 RAB12 EMC9 ECHDC3 ALDH5A1 COL21A1 CDH11 PRRG3 TCEAL7 STAC3 CERCAM CRIP1 MESP1 URB1 SDC1 PTN MYO10 EHF EPM2A FGGY CYS1 COA7 PSME4 MRPL46 STAB1 MEST AURKAIP1 NDUFS2 SPRY2 TARS3 FAM174A LSAMP EFCAB7 LRRC17 SLC4A7 KIF1A CS SUMF1 HTRA1 ST8SIA2 TCAP ZNF536 USP28 ANKRD23 DUSP28 RNF157 FARSA DMAC1 NDUFS1 PTPDC1 TRIM63 CTNNA3 PRPF18 FGFR1 KIZ PLXNA2 TTL IGFBP5 FEZ1 COQ2 SYNC TMEM52 COXFA4L3 MRPL12 PACSIN3 FKBP14 AFDN CEBPB PAG1 SIRT4 LRP1B C6orf136 CRABP2 NUP98 RABGGTB SERPINB6 PSMC3 SLC38A9 RMDN1 GTF3A TTC9 GREM2 ZNF721 GPC1 FBN1 MAL KCNC1 THSD4 EMC3 HOXC6 PPFIA4 CTXN3 MYADM FHL5 SYPL2 UBE2QL1 CNOT7 KLHL14 SCRN1 PPIB H2AC6 CBR1 SPX TOMM40L MCU CHRNA1 ODC1 PCLO ZBTB18 COL1A1 UQCRB PEG3 ATXN10 NRAP FBXL13 TIMP4 CHURC1 EBF2 UBE2S MACF1 DGLUCY UQCC6 BRINP3 NAIP GRIK2 PLXNA4 UNK ZFY NOL3 DYNC1LI1 SVIL CAMK2B RHEB STRIP2 CFB SPRY1 TNNT3 VSIG4 ATP1B4 ARX HOOK1 SDC2 CEP126 PCMT1 MUC4 KDELR3 LARP4B PDLIM5 DNAJA4 SLC26A9 TLCD4 PPARGC1A OIP5 SELENOT FAM222A LMO2 COL6A1 C1QTNF3 WDR11 MRC1 CMYA5 AGT BORCS8 ADAM33 RICTOR CAVIN4 SHISA2 MYF6 EPHA3 NFRKB MOAP1 ACKR4 TIMM8B COQ9 SBK1 UBE2M AMPD1 PLAAT1 NPAS3 ATP5MC2 PTPRF EMC6 BAG3 C1QBP CADM2 KTN1 DUSP10 LYPD6 APOLD1 PRMT1 GPRC5A NECAB3 PDHX ABLIM2 LRRTM4 GRB14 ART3 HAPSTR1 SYNM PSAT1
